Gene lists read by software from the paper's tables and supplementary files (Rummagene). Names were converted to human gene symbols, whatever the organism studied; row order is not kept.

Genes (10): POU5F1, NANOG, SLC40A1, GPX4, GAPDH, LRSAM1, PROM1, REST, SOX2, SLC7A11
Column: 41419_2024_6902_MOESM7_ESM.xlsx-Table_S4-Unnamed_1

Genes (559): EBF1, MSC, BARHL2, MYCN, FOXB1, ZNF136, NEUROG2, PITX2, USF1, SOX14, HOXA13, HOXA1, THRB, ZBTB7A, EGR2, HOXB8, IRF1, RFX4, VSX2, TBX21, BSX, NR1I3, ZKSCAN5, MZF1, HOXD3, FOXF2, REST, GSC, LHX5, DLX5, MNX1, HOXC11, MYC, NKX6-1, TFAP2A, NR4A1, POU2F1, VENTX, MSX2, SP3, NR2F2, FOXP3, ZNF317, GLIS1, ZNF384, ZBTB26, OSR1, ZNF341, ETV2, ZNF652, GBX2, TP63, HOXC13, ALX3, KLF6, EGR4, HOXB5, PAX4, RREB1, ZNF460, FOXK2, TFCP2, ZNF274, NR1D2, EHF, FERD3L, CEBPA, GFI1, KLF5, CREB3, NRL, OVOL2, ASCL1, NOTO, HOXC9, MAF, EBF3, DLX6, RORC, RELB, KLF10, TEAD3, FOXO3, ELK1, GATA6, HOXD12, GRHL1, TCF3, BARHL1, E2F3, HES1, HOXB6, LHX9, NKX2-5, ZNF682, ETV4, FOXA2, BATF3, ESR1, HOXA7, NR3C2, LBX1, MGA, RAX2, JUN, THAP1, TFEB, JUNB, CDX4, E2F4, TCF4, RAX, MAFG, ZKSCAN1, RFX7, HESX1, HOXB9, ZBED1, RARA, NFATC1, POU4F2, POU6F2, EN1, ERG, TBX18, SMAD3, NKX6-2, CUX1, HOXA6, NR4A2, ESRRA, ZIC1, SCRT1, E2F1, MYF6, NFAT5, TBX3, PLAG1, CDX2, IRF8, HOXD10, PRDM4, FOSL1, GABPA, SP8, ZIC5, VAX1, IRF5, ZNF135, EVX1, ZNF140, KLF16, NHLH2, PRRX2, TLX2, PBX3, EMX1, HINFP, FLI1, KLF13, RFX1, MLX, GRHL2, REL, ATF3, ARNT2, GCM2, IRF9, SOX12, TGIF2LY, CTCFL, GLIS3, IRF7, FOXL1, PROX1, GBX1, PAX1, E2F6, SPDEF, LHX1, HOXD8, HOXB2, ZNF24, ESX1, SP2, TP53, NFE2, ESRRB, TFAP4, FOXC2, NFIC, FOXE1, KLF2, XBP1, PAX5, SRY, SNAI1, ATOH7, FOS, PROP1, LHX2, PKNOX2, TCF7L1, IKZF1, ZIC3, MEF2C, FOXA1, CEBPE, ZFP57, ELF2, NKX2-2, MEOX2, ZNF740, TEAD4, HOXD11, ETS2, TFAP2E, ZFP42, HNF1B, POU3F4, ZNF16, SOHLH2, EVX2, HNF4A, HOXC10, HSF2, SP9, TBXT, ELK4, HOXB13, MEF2B, FOSL2, PPARD, FOXK1, ZNF75D, NFE2L1, MNT, MSX1, TGIF2LX, HIF1A, ZBTB6, HMBOX1, TGIF2, SOX13, RXRB, SP1, NFIX, GLIS2, PPARG, ATF4, ZSCAN4, NFKB2, BCL6B, OTX2, TCF7, FOXN3, HOXD9, POU1F1, FOXO6, SREBF2, NR2F1, ELF4, TBX19, JUND, ZNF528, HES7, BARX1, HEY2, GATA1, DMRTA2, TP73, PHOX2A, FEV, HSF4, FOXI1, ZBTB18, NHLH1, ELF5, POU6F1, EGR1, ATF2, BHLHE40, MAZ, ZBTB33, TBR1, EGR3, OVOL1, MYF5, CREB3L1, PITX1, NRF1, MYOD1, LHX6, HES6, PDX1, FOXO4, YY2, NFIB, POU5F1, ESR2, NR3C1, ELF3, ZNF410, BACH1, RFX5, NFYB, TCFL5, E2F7, HOXA4, GSC2, PITX3, POU3F2, MIXL1, BATF, NR2C2, SOX8, BARX2, GCM1, ZBTB7C, MAFK, ISL2, MAFF, SIX2, ZNF143, HLTF, CREB1, TCF7L2, DMRT3, RFX2, MYBL1, BACH2, MSANTD3, GSX1, MTF1, POU4F1, MEIS3, ZNF148, KLF17, USF2, VDR, BHLHE22, PLAGL2, FOXG1, CDX1, CREB3L4, IRF3, ZBTB32, FOXD2, SOX2, GATA3, IRF2, STAT1, POU5F1B, DMRTC2, SIX1, E2F8, HOXB3, MEOX1, NEUROD2, RELA, NEUROD1, MYOG, CLOCK, TBX2, ELF1, ZNF382, TWIST1, ONECUT1, TEAD1, E2F2, ZNF684, HES2, NR2C1, ISX, GATA5, SOX10, SOX21, BHLHE41, HOXC4, ZBTB14, VAX2, PRRX1, NFATC4, HAND2, YY1, LMX1B, HOXD4, PAX6, SPIC, GLI3, CEBPB, HES5, ATF6, MEIS2, MYBL2, SCRT2, NFIA, DPRX, OLIG3, HSF1, MSGN1, HOXD13, NFYA, KLF11, NFYC, OLIG1, RFX3, LBX2, KLF3, SPI1, RUNX1, TEF, POU3F1, OSR2, MEF2A, PAX7, ATF7, PRDM1, TFE3, KLF9, RHOXF1, KLF15, TFAP2B, GSX2, NR5A1, IRF4, HNF1A, FOXD1, PKNOX1, ETV3, JDP2, ONECUT3, NFATC3, DRGX, NEUROG1, RUNX2, FOXH1, HOXA10, ZBTB12, MAFA, NFKB1, FOXA3, NFATC2, EOMES, GLI2, SOX4, ZNF263, TFEC, PBX1, TBX1, ZNF282, POU4F3, ELK3, CEBPD, UNCX, FIGLA, HOXC8, MLXIPL, ETV5, ZNF354C, VEZF1, NR1I2, TFAP2C, HOXB7, EMX2, HEY1, ZNF449, MXI1, BHLHE23, RXRG, ETV6, GMEB2, HNF4G, RORB, OTX1, POU2F2, SOX18, TBX4, LIN54, MYB, MAX, SNAI3, TBX5, LMX1A, HOXA9, ONECUT2, ETV1, HOXA5, PHOX2B, HOXC12, IRF6, KLF4, CTCF, EN2, HLF, FOXP1, CENPB, RUNX3, SPIB, GATA2, MEF2D, PAX9, DUX4, TBX15, DUXA, SMAD5, TEAD2, NR1D1, SOX9, MITF, THAP11, NR6A1, HOXA2, ZSCAN29, SP4, ZIC4, BCL6, RBPJ, POU3F3, NFIL3, FOXP2, TFDP1, POU2F3, SREBF1, ETS1, ERF, LEF1, NKX2-3, HOXB4, MEIS1, RORA, SNAI2, PBX2, CUX2, SRF, TBP, HIC2, STAT3, ZEB1, SHOX, TGIF1, SOX15, CREM, TBX20, PAX3, NR1H4, TBX6, CEBPG, KLF14, INSM1, ARGFX, NKX2-8, VSX1, FOXC1, OLIG2, DBP, ZBTB7B, NKX6-3, GATA4
Column: 41419_2024_6902_MOESM7_ESM.xlsx-Table_S7-Unnamed_1

Genes (415): HSPA8, RPL36A, PLXNA4, UCHL1, PGK1, SMC3, HSPA5, YWHAG, H1-4, LGALS3, XRCC6, KHDRBS1, ANXA1, GSTP1, KRT16, YWHAB, MIF, CSRP2, NACA, BAP1, PRDX1, NEDD4L, PROK2, WDR76, AIFM2, CCT8, TF, TFRC, ALDOA, ATF4, CD82, SLC25A31, WBP11, HP, ENO2, LAMP2, TUBA4B, STUB1, FZD7, YME1L1, STK11, ATG5, RPLP2, ABCA4, PTEN, HNRNPA3, KAT5, FTH1, DHODH, ATP5F1B, H1-2, TNF, VDAC2, YWHAZ, RPS6, CKB, ABCB10, SLC7A11, SOX2, RPS4X, MYL6B, FABP4, EPAS1, RNF113A, DUT, RUFY3, GSTZ1, NEDD4, TPM1, PSMA1, KRT19, NFS1, ATP6V1E1, SESN2, EGLN1, PIR, PDSS2, STYK1, CYGB, HNRNPD, KEAP1, PROM2, DLD, RPS7, SLC3A2, KRT14, RPL5, PTGS2, DNAJC9, RPA2, PRC1, IREB2, DPYSL2, ALOX15, MYH10, LPIN3, CCT5, PLIN2, RPS3A, ANO6, GUCY1A1, PDIA4, GNB3, ALB, USP11, GOT1, YTHDF3, EWSR1, CTSZ, MUC16, TPM3, HELLS, RPL38, LRPPRC, MYCN, NGB, SMG9, CIAO1, CD44, USP44, AKR1C2, TEX264, TXNIP, BACH1, FTMT, STOML2, TRIM28, KBTBD3, HILPDA, SLIRP, GCLC, DDR2, PANX1, ITIH3, ANXA2, TRIM26, CLTB, FASN, CBS, SLC40A1, ACTBL2, ACSL4, PCBP3, ANP32B, ANP32A, DNAJB6, DHX9, RPL7A, GNB1, ACVR1B, HMGN1, CHAC1, KRT18, RELA, SCD, KSR2, MDM4, CARS1, ADCY10, HNRNPL, TFAP2A, TBC1D5, YWHAE, EP300, RUVBL1, NOTCH2, H1-5, VIM, EGFR, ACADSB, CASP8, TMED8, TNFAIP3, MYL12A, RBMS1, SSBP1, QSOX1, JUN, DAZAP1, HCAR1, TP53, MUC1, NQO1, SIAH2, PTBP1, IDH2, SNRPD2, ITGB8, H1-1, NFE2L2, CFTR, FANCD2, NAP1L1, ABCB6, PDIA3, CDKN2A, NCOA4, RIPK1, NFKB1, ALYREF, ERCC6, PKN2, CTSB, SRSF8, ASAH2, HAT1, MGST1, CUL4A, FBXW7, ATG7, MDM2, AURKA, SF3B1, RPL7, ATF3, SNRPC, ALOX15B, CCT6A, H2AC21, ACSL1, SIRT6, CREB1, AHCY, PRKAA2, EEF1A1, PDCD1, SLC39A7, LONP1, PRDX2, G0S2, IDH1, TUBB4A, VDAC3, SCGB1D2, UBA1, BANF1, TUBA1A, RPSA, MDH2, GPX4, LCN2, HNRNPM, PSMD8, RUFY1, USP35, ATG16L1, CYB5R1, CNBP, ENO1, RTL1, PLA2G6, YBX1, RPL30, NOX4, SOCS1, LPIN2, ELAVL1, COPZ1, DPEP1, AKR1C1, UBE2D3, DDB1, NDUFS7, MTOR, RPS13, FKBP3, RPL10, CHMP1A, RPL34, RBM10, CISD2, FAM120A, TXNRD1, SNAP29, FSCN1, RPL26, OTUB1, H2AX, SF3B2, XRCC5, SETDB1, ACTC1, RBX1, CCT4, DIAPH3, SNRPD1, GPI, CNTNAP4, KLF2, HMOX1, LPIN1, YTHDC2, ABRAXAS2, LIFR, SIRT3, OTUD1, HIF1A, MEF2C, UBR2, HSP90B1, TGFB1, SREBF1, H1-10, NOLC1, H2AC1, KIAA1614, H1-3, CA9, MAP4, HDDC3, VAPA, CIAO2A, ACSL3, EIF4A1, G3BP1, SNRPA, DLST, CFL1, WTAP, SNCA, BECN1, GSK3B, VDAC1, DKK1, KDM3B, VAPB, ZFP36, POR, GABPB1, DECR2, RPL15, KRAS, ANXA4, STAT3, HMGB1, GPX3, ATP5F1A, PRKCSH, CISD1, DCAF8, TPM4, LTF, CCDC124, KDM4A, HSPB1, CBX3, STOM, ERH, ITGA6, RPS2, RB1, BEX1, YAP1, HADHA, TGFBR1, TXNL1, RPL13A, MT1G, PCBP1, EIF4H, NF2, ALOX12, PFN2, PDIA6, BMAL1, ACTB, TPD52L2, MYH9, SNU13, ECH1, RHOT1, AKR1C3, FOXC1, ATM, HSPA9, KRT6B, PSME1, ANXA5, CP, PAQR3, SNRPF, TGFB2, MYC, MAPK1, PYM1, SAT1, FTL, DECR1, WWTR1, CCT3, PHB1, PRKAA1, TYRO3, LDHB, ETV4, TIGAR, MAP1LC3B, TTBK2, BSG, RPLP0, IL6, CCL5, PRDX6, PEBP1, CUL4B, PCNA, GDPD5, RACK1, FH, MAP3K5, RPS3, FXN, LDHA, HNRNPA1, PARK7
Column: 41419_2024_6902_MOESM7_ESM.xlsx-Table_S8-Table_S8_Ferrotopsis_associated_gene_list_from_GeneCards

Paper: PMC11263394
